Paper: PMC6981494
Gene lists read by software from the paper's tables and supplementary files (Rummagene). Names were converted to human gene symbols, whatever the organism studied; row order is not kept.

Column: ijerph-17-00286.nxml--Unnamed_0
Caption: experience judgment and expert consultation. While evaluating AHP, Table A1, Table A2, Table A3, **Table A4**  Pairwise comparison matrix of Government SupportG1G2G3G4G5G6
Genes (5): GPANK1, PRB3, CLIC1, BAG6, C6orf47
